Paper: PMC12705431
Gene lists read by software from the paper's tables and supplementary files (Rummagene). Names were converted to human gene symbols, whatever the organism studied; row order is not kept.

Column: 41591_2025_3986_MOESM1_ESM.pdf-13-Gene
Genes (9): DICER1 ENG FBN1 G6PD GJB2 GNAS PHKB RYR1 UNC13D
